Paper: PMC5111315
Gene lists read by software from the paper's tables and supplementary files (Rummagene). Names were converted to human gene symbols, whatever the organism studied; row order is not kept.

Column: 13059_2016_Article_1089.nxml--Transcription_factor
Caption: choosing from transcription factors, SSA chooses factors that engage in diverse regulatory pathways (Table **1**)  Panels of transcription factors assays chosen by SSA-futureSMARCB1PMLSTAT5ACTCFBRF2
Genes (5): CTCF, PML, STAT5A, BRF2, SMARCB1
